Paper: PMC9162796
Source: Rummagene, which extracts columns of genes from supplementary tables. Genes are given as human symbols even where the study used another organism, and not in the table's order.

Column: fpls-13-729128.nxml--Name_for_sgRNA
Caption: harvested individually and mutations at the targeted sites were examined. According to the results (**Table 1**)  Summary of mutations generated for each sgRNASP1SP2SP3SP4SP5
Genes (5): SP5, SP4, SP2, SP3, SP1
